Paper: PMC3416704
Gene lists read by software from the paper's tables and supplementary files (Rummagene). Names were converted to human gene symbols, whatever the organism studied; row order is not kept.

Column: 1471-2105-13-79.nxml--Unnamed_0
Caption: Table 1 shows the **2**  Top 20 protein-protein interactions from occurrence rankingSymbolTP53UBCHBBEGFRGRB2FANCGRAD51VHLRAF1STX1AMYCBRCA1SHC1CTNNB1RB1SOS1CDK2RELA
Genes (18): EGFR, GRB2, MDM2, FANCA, SNAP25, HRAS, TP53, BRCA2, CCNA2, BARD1, E2F1, EGF, CDH1, NFKBIA, MAX, HBA2, CBL, HIF1A

Column: 1471-2105-13-79.nxml--Unnamed_3
Caption: Table 1 shows the **2**  Top 20 protein-protein interactions from occurrence rankingSymbolTP53UBCHBBEGFRGRB2FANCGRAD51VHLRAF1STX1AMYCBRCA1SHC1CTNNB1RB1SOS1CDK2RELA
Genes (18): RAF1, TP53, EGFR, RB1, CDK2, STX1A, RELA, HBB, RAD51, UBC, SHC1, SOS1, GRB2, CTNNB1, FANCG, BRCA1, MYC, VHL

Column: 1471-2105-13-79-S2.txt--Protein_A
Caption: the Protein Data Bank (PDB) as outlined in the Materials and methods (Additional file **2**)  Additional file 2Direct interactions supported by known complexes in PDB. This tab-delimited file contains the protein pairs that have direct contact in at least one protein complex in PDB  Click here for file
Genes (202): IGFBP1, HUS1, CDK6, FYN, FARSA, FSTL3, ELANE, C1QA, RANGAP1, SMAD2, SENP1, SEC22B, PSMA2, NCOA1, FST, CYP11A1, TNFRSF10B, NAE1, BTF3, CREBBP, PCBD1, HNRNPD, PSMA6, F3, KPNB1, ATP2A1, RBP4, NCBP1, UBA2, TNFRSF17, SNRPD1, PFN1, CDK2, AP2M1, UBE2N, PROZ, PPIA, GTF2A2, E2F4, RPL37, ELK4, ARHGEF7, CAB39, RPL23, BDNF, PSMA3, IL6R, SNAP25, HRAS, TIMM10, CTNNB1, GTF2F1, TP53, CBFB, EFNB2, PPP2R1A, JUN, PCNA, IL12A, XRCC6, NPPB, PSMA4, IL13RA1, TGFB3, KLRC1, TGFBR1, UBE2L3, IL1R1, B2M, HIF1AN, ACTB, FOS, SENP2, IL17F, FLT1, CD4, IGLL1, DCTN1, ANG, RAD1, GTF2A1, ESRRG, ACADM, KLRK1, EGFR, COL4A1, SF3B1, RAF1, CKS1B, ACTR3, SNF8, CBL, HBP1, RAN, FGF1, LY96, RPA2, NCOR1, CGA, FEN1, CD2BP2, ARFIP2, EIF4A3, APC, VPS36, AP2B1, RND3, RACK1, PROC, C3, PPARG, ITGA2B, CCNA2, TGFB1, IL6ST, CUL1, CASC3, LDB1, MAGOH, FGB, ACTA1, GSTM2, FSHB, KDM1A, ARNT, NFKB1, BRCA2, RBM8A, IGF1, CREB1, BCKDHA, SEC61B, SRP14, HLA-E, HOXA9, PSMB2, ETS1, C1QB, CDCA8, UPF2, PSMB1, MMP3, IL1B, CASK, HEXA, PARVA, XIAP, MKI67, RPS16, RPL30, ELOB, NEDD8, PRKCE, GRK2, HLA-DRB5, ACTR2, CUL4A, GEMIN6, PSMA1, NGF, HIF1A, EGF, EIF4E, FNTA, PSMA7, F2, ACVR2B, FGA, FKBP1A, ELOC, RPL37A, TNFRSF13C, RPS14, GH1, SMAD3, PPP3CA, RPS20, NUTF2, GNB1, PPP2CA, BMP2, NUP98, RPS15, CSNK2A1, ETFA, RALA, CD74, LTA, CDKN1A, SEPTIN6, TNNC1, RPS11, CSTA, SAE1, RBX1, NXF1, RPA1, RPL23A, HLA-DRA, HGS, MDM2, RCC1

Column: 1471-2105-13-79-S2.txt--Protein_B
Genes (225): UBE3A, ELOB, TNNI3, IGFBP1, FSHR, TFDP2, VEGFA, TTR, PSMB5, EPHA4, HLA-DRB1, CREBBP, ATP2A2, RPA3, WIPF1, IL1RN, RANBP2, SRF, FGG, CTNNB1, PSMA6, F7, BMPR1A, TXNL4A, PFN1, SF3B6, ETFA, ACTB, RPL39, C1QB, EPAS1, SNUPN, BCKDHB, PSMB2, STX1A, IL4, RAN, NIFK, RPS16, GNG2, SRP9, RPS18, CDKN1B, RPS5, TIMP1, POLI, MSTN, TRAF3, STRADA, NPR3, F2R, HLA-DRB3, AP2S1, PAX5, HEXB, IL1R1, RBX1, MAGOH, RCOR1, LMO2, PXN, RPL24, WAS, KLRC1, RBM8A, NOTCH1, IL6ST, TNPO1, VHL, KLRD1, TBP, SEC23A, HIF1A, SERPINC1, VEGFB, SUMO2, RAD9A, PPP2R1A, ULBP3, RAP1A, PBX1, SEPTIN6, GEMIN7, IRF3, RPA2, PPARG, PSMB1, GNB1, RAD1, TNFSF10, PTHLH, IL17RA, PSMA7, PTK2, UBE2V2, PSMA2, NFATC2, MTOR, ZFYVE9, GTF2F2, CDKN2C, TP53BP1, RPL35, YWHAZ, CTSB, UPF3B, TNFSF13B, RAD51, GHR, UBE2L3, C1QC, FNTB, GSTM3, NACA, XRCC5, RPL37A, UBE2I, STAM, LIN7B, ACTR3, SLPI, MTSS1, PPP3R1, RXRA, RASA1, LIF, CDK2, SKP2, RPS29, EXOC2, GC, IGFBP4, HIF1AN, SNF8, FGFR1, TNFRSF1A, HLA-E, ROCK1, TGFA, EGFR, PSMB6, PAK1, SERPINA10, ARPC4, ELOC, PGR, FCGRT, ACTN3, CAND1, ITGB3, RANBP1, CD8A, RPS15A, TGFBR2, RPS3, BMP2, INCENP, TLR4, TIMM9, CASP7, VSIG4, RNH1, RAC1, CTSL, GSN, SEC61G, HFE, TGFBR1, FSHB, PSMA3, PCNA, SH2D1A, HLA-DRB5, NTRK1, ARPC3, VASP, NFKBIA, SOS1, NRIP1, FGB, WASL, XPO5, RNF2, NCBP2, UBA3, SMAD4, NR1H4, CTNNBIP1, IL12B, JUN, MAPRE1, VPREB1, HNF1A, CDKN2D, COL4A2, RUNX1, FARSB, ETFB, ARRB1, AP2M1, SIN3A, FGFR2, WASF2, PROCR, CSNK2B, MBP, NCOR2, PSMA4, CKS1B, EIF4A3, MDM4, RAE1, RPL8, SNRPD2, SENP8, PPP3CA, EIF4EBP1, GTF2A2, SEPTIN7, INHBA, NTF4, PPP2R5C, FDX1, FGA, SUMO1
